Paper: PMC10927507 (part 1 of 4)
Source: Rummagene, which extracts columns of genes from supplementary tables. Genes are given as human symbols even where the study used another organism, and not in the table's order.

Column: pnas.2319366121.sapp.pdf-4-Unnamed_0
Genes (13): DNMT3A, IDH1, IDH2, NPM1, NRAS, PHF6, SF3B1, SRSF2, TET2, TP53, U2AF1, WT1, ZRSR2

Column: pnas.2319366121.sapp.pdf-5-Unnamed_0
Genes (15): ASXL1, BCOR, BCORL1, CSF3R, EP300, EZH2, FLT3, KDM6A, KIT, KRAS, PTPN11, RAD21, SMC1A, SMC3, STAG2

Column: pnas.2319366121.sapp.pdf-8-Unnamed_0
Genes (14): CEBPA, DNMT3A, ETV6, GATA2, IKZF1, NPM1, PHF6, RUNX1, SF3B1, SRSF2, TP53, U2AF1, WT1, ZRSR2

Column: pnas.2319366121.sapp.pdf-10-Unnamed_0
Genes (14): ASXL1, BCOR, BCORL1, CSF3R, EZH2, FLT3, IDH1, IDH2, KDM6A, KIT, KRAS, NRAS, PTPN11, TET2

Column: pnas.2319366121.sapp.pdf-15-Unnamed_0; pnas.2319366121.sapp.pdf-18-Variable
Genes (18): CEBPA, DNMT3A, ETV6, GATA2, IDH1, IDH2, IKZF1, NPM1, PHF6, RUNX1, SF3B1, SRSF2, TET2, TP53, U2AF1, WT1, XK, ZRSR2

Column: pnas.2319366121.sapp.pdf-16-Unnamed_0
Genes (16): ASXL1, BCOR, BCORL1, CSF3R, EP300, EZH2, FLT3, KDM6A, KIT, KRAS, NRAS, PTPN11, RAD21, SMC1A, SMC3, STAG2

Column: pnas.2319366121.sapp.pdf-23-Variable
Genes (19): ASXL1, BCOR, BCORL1, CSF3R, EP300, EZH2, FLT3, IDH1, IDH2, KDM6A, KIT, KRAS, NRAS, PTPN11, RAD21, SMC1A, SMC3, STAG2, TET2

Column: pnas.2319366121.sapp.pdf-26-Variable
Genes (21): ASXL1, BCOR, BCORL1, CSF3R, DNMT3A, EP300, EZH2, FLT3, IDH1, IDH2, KDM6A, KIT, KRAS, NPM1, NRAS, PTPN11, RAD21, SMC1A, SMC3, STAG2, TET2

Column: pnas.2319366121.sd02.xlsx-Sheet_1-Unnamed_1
Genes (33): ASXL1, BCOR, BCORL1, CEBPA, CSF3R, DNMT3A, EP300, ETV6, EZH2, FLT3, GATA2, IDH1, IDH2, IKZF1, KDM6A, KIT, KRAS, NPM1, NRAS, PHF6, PTPN11, RAD21, RUNX1, SF3B1, SMC1A, SMC3, SRSF2, STAG2, TET2, TP53, U2AF1, WT1, ZRSR2

Column: pnas.2319366121.sd03.xlsx-ssGSEA-selected_pathways-AML-Custom_gene_sets_and_pathways
Genes (68): A2M, ADCY2, ADCY4, ADCY7, AKT3, CD109, CD36, CD40, CD40LG, CLU, CRK, CYRIB, DGKH, DGKK, EGF, ENTPD2, F2R, F2RL3, F5, FN1, FYN, GAS6, GNA13, GNG10, GNG11, GNG12, GP1BA, GP5, HABP4, IGF1, IL6, ITGA2, ITGB1, ITGB3, ITPR3, LCK, LY6G6F, MAPK13, MPIG6B, MYLK, NOS3, P2RY12, PDGFB, PEAR1, PF4, PF4V1, PIK3R3, PLA2G4A, PLCB4, PLSCR1, PPBP, PRKCH, PRKCZ, PRKG1, PROS1, PTK2, RAB27B, RAP1A, RASGRP1, SELENOP, SLC7A11, SOS1, SRC, SYTL4, THBS1, TIMP3, TREML1, VWF

Column: pnas.2319366121.sd03.xlsx-ssGSEA-selected_pathways-AML-Unnamed_1
Genes (84): ACAN, ACVR2A, ACVR2B, ALPL, ARID5B, BBX, BMP2, BMP6, BMP8B, BMPR1B, BMPR2, BNC2, CBS, CCN3, CMKLR1, CYP26B1, EDN1, ENG, ETS2, EXT1, FBN1, FGF2, FMN1, FREM1, GP1BA, GP5, GPR68, HAPLN3, HMGA2, HOXA1, HOXA10, HOXA2, HOXA3, HOXA4, HOXA5, HOXA6, HOXA7, HOXA9, HOXB1, HOXB2, HOXB3, HOXB4, HOXB5, HOXB6, HOXB9, HOXC4, IGF1, INHA, INSIG2, JAG2, LEPR, LTBP3, MAP2K6, MEIS1, MMP16, MPIG6B, NAB1, NFIB, PBX1, PCGF2, PKDCC, PLEKHA1, PLS3, PTPRC, RAB23, RDH10, RSPO2, RYK, SEMA4D, SGPL1, SMAD1, SMAD3, SNX10, SOX6, SRC, TCF15, TGM2, TIPARP, TMEM38B, TRPS1, VCAN, WNT2B, WNT5A, WNT7B

Column: pnas.2319366121.sd03.xlsx-ssGSEA-selected_pathways-AML-Unnamed_2
Genes (35): ACVR1, ACVR1C, ACVR2A, ACVR2B, AKT3, BMPR1B, BMPR2, FGF2, FZD1, FZD3, FZD4, HOXA1, HOXB1, ID1, ID2, ID3, IGF1, IL6ST, INHBA, JAK1, KAT6A, KRAS, MAPK13, MEIS1, PCGF2, PCGF5, PIK3R3, SMAD1, SMAD3, STAT3, WNT10A, WNT2B, WNT5A, WNT6, WNT7B

Column: pnas.2319366121.sd03.xlsx-ssGSEA-selected_pathways-AML-Unnamed_3
Genes (318): ABCA4, ABI2, ADARB1, ADCY2, ADCY4, ADCYAP1, ADD3, ADGRB3, ADORA2A, AKAP5, AKAP7, ALDH1A1, ALDH1A2, ALK, ANK3, AP3B2, ARHGAP32, ARHGEF25, ATP1A3, BAG2, BAG3, BCL6, BICDL1, BLOC1S2, BMP6, BMPR1B, BMPR2, BRSK2, BTG2, C1QA, C1QL1, CABP1, CACNA1I, CADM1, CALCR, CAMK2D, CAMK2N1, CAPN2, CAPRIN2, CBARP, CCIN, CCN3, CCR4, CDH1, CDH2, CDH23, CDHR1, CDKL5, CELSR2, CEP85L, CHRM3, CHRNA2, CHRNA3, CHRNA5, CLCN3, CLSTN3, CLU, CNTN1, CNTNAP2, CPEB1, CPEB2, CPEB4, CRABP2, CRK, CTNNA1, CTTN, CTTNBP2, CX3CR1, DAB2, DDIT4, DICER1, DKK1, DNAJC6, DNM3, DPYSL3, DPYSL4, DRD3, DST, ECE1, EDN1, EFNA5, EGR2, ENO2, EOMES, EPB41L3, EPHB2, EPOP, ERC2, ERCC6, ERMN, ERO1A, EXT1, FARP2, FBXO2, FGF2, FLOT1, FMR1, FN1, FOXD1, FYN, FZD1, FZD3, FZD4, GABBR1, GABRR2, GAD1, GAS6, GATA3, GCH1, GDPD5, GNAZ, GPHN, GPR161, GPRIN1, GPRIN3, HDGFL3, HERC1, HES1, HOXA2, HTR1B, HTR1F, HTR6, HYCC1, ID1, ID2, ID3, IL6, IL6ST, INHA, INHBA, INPP4A, INPP5F, INSYN2A, IQSEC1, ISL2, ITGA2, ITGA3, ITGB1, JAG2, KALRN, KCNA2, KCNA3, KCND3, KCNJ2, KCNK1, KCNN3, KCNQ2, KCNQ3, KIDINS220, KIF13B, KIF21A, KIF3A, KIF5A, KLC2, KNDC1, LAMA2, LCA5, LGR6, LMTK3, LNX2, LPAR3, LRFN2, LRP6, LRRK2, LYNX1, LYPD6, MAGEE1, MAL2, MAP2, MAP3K13, MAP7, MAP9, MBP, MDGA2, MFSD2A, MINAR1, MME, MPDZ, MYEF2, MYO16, MYO1D, MYO6, NAP1L2, NCAM2, NCKAP1, NDFIP1, NDNF, NECAB2, NECTIN3, NEDD4L, NEFL, NFIB, NOTCH2, NPBWR1, NPY1R, NRBP2, NRG1, NRN1, NRXN1, NSMF, NTN4, OLFM1, ONECUT2, OR10A4, PALLD, PARD3, PBX1, PCDH12, PCDH9, PDLIM5, PGRMC1, PHGDH, PHLPP2, PI4K2A, PICALM, PKHD1L1, PLEC, PLS1, PLXNA1, PPP1R9A, PPP2R3A, PRDM1, PRKAR2B, PRKCZ, PRKG1, PRR7, PRTG, PSD2, PTK2, PTK6, PTPRD, PVALB, RAB27B, RAB39B, RAB3IP, RAP1A, RAPGEF2, RAPH1, RELN, RGS2, RGS9, RHOC, RIPOR2, RORA, RORB, RPH3A, RSPO2, RTN1, RYK, SAMD4A, SARM1, SAV1, SBF2, SCN8A, SCN9A, SDC2, SEC24B, SEMA3A, SEMA3C, SEMA4D, SEMA4F, SEMA5A, SEPTIN14, SEPTIN3, SEPTIN4, SGK1, SH3GL3, SHTN1, SLA, SLC30A1, SLC6A4, SLC6A6, SLC8A1, SLC8A3, SLITRK5, SNPH, SOD2, SORCS3, SOS1, SPTBN4, SRC, SRCIN1, STAT1, STAT3, STAU1, STRN, STX1A, SYBU, SYP, SYT1, SYT11, TAFA1, TANC1, TANC2, TAOK1, TAOK3, THRB, TIAM1, TNFRSF1B, TNIK, TRIM32, TRIM9, TTLL7, UCHL1, UHMK1, USP9X, UST, VCAN, VIP, WFS1, WNK1, WNT10A, WNT2B, WNT5A, WNT6, WNT7B, ZNF365, ZSWIM6

Column: pnas.2319366121.sd03.xlsx-ssGSEA-selected_pathways-AML-Unnamed_4
Genes (560): A2M, ABCD2, ABI2, ACAN, ACER3, ACVR1, ACVR1C, ACVR2A, ACVR2B, ADAM19, ADAM23, ADARB1, ADCYAP1, ADGRB2, ADGRB3, ADGRG1, ADGRG6, ADORA2A, ADTRP, AIDA, AKT3, ALDH1A2, ALK, ALPK2, ALPL, ANGPT1, ANK3, ANKS6, APOB, ARG2, ARHGAP22, ARHGEF25, ARID5B, ATP1A3, AVPR1A, BAG3, BARX1, BATF3, BBX, BCAS1, BCL2L11, BCL3, BCL6, BEX1, BFSP1, BICC1, BICDL1, BIRC2, BLOC1S2, BMERB1, BMP2, BMP6, BMP8B, BMPR1B, BMPR2, BNC2, BRSK2, BTG2, C1QA, C1QL1, CADM1, CALCR, CALCRL, CALD1, CAPN2, CARD11, CASP5, CBLB, CBS, CCIN, CCN3, CCR4, CD109, CD28, CD40LG, CDC73, CDH1, CDH2, CDH23, CDHR1, CDKL5, CDKN1B, CELSR2, CEMIP2, CEP85L, CERT1, CHAC1, CHMP4C, CHRDL1, CHRM3, CHRNA3, CHST8, CIBAR1, CLMP, CLSTN3, CLU, CMKLR1, CNTN1, CNTNAP2, COL6A1, CPS1, CRABP2, CRK, CRYBB3, CTNNA1, CTSL, CTTN, CTTNBP2, CX3CR1, CXCL1, CXCL8, CYP19A1, CYP1B1, CYP26B1, CYP27B1, DAAM2, DDIT4, DICER1, DKK1, DMRTA1, DNM3, DOCK1, DPPA2, DPPA4, DPYSL3, DPYSL4, DSG2, DUSP4, DZIP1, ECE1, EDA, EDN1, EED, EFNA5, EGF, EGR2, ELK3, ENG, ENKUR, EOMES, EPB41L3, EPHB2, EPOP, ERCC6, EREG, ESR1, ETNK2, ETS2, EXT1, F2RL1, FARP2, FASLG, FAT1, FAT4, FBN1, FBXW7, FGF2, FHL2, FLOT1, FMN1, FMR1, FN1, FOXD1, FRAS1, FREM1, FYN, FZD1, FZD3, FZD4, GAS6, GATA3, GATA5, GATA6, GCNT2, GDPD5, GFRA2, GNA13, GP1BA, GP5, GPHRB, GPR15, GPR157, GPR68, GPRIN1, GPRIN3, GREM2, HAPLN3, HDGFL3, HECA, HEG1, HERC1, HES1, HES4, HEY1, HMGA2, HMOX1, HOOK3, HOPX, HOXA1, HOXA10, HOXA2, HOXA3, HOXA4, HOXA5, HOXA6, HOXA7, HOXA9, HOXB1, HOXB2, HOXB3, HOXB4, HOXB5, HOXB6, HOXB9, HOXC4, HPSE, HSD11B1, HTATIP2, HTR6, HTRA1, HYCC1, ICOS, ID1, ID2, ID3, IFNG, IGF1, IGF2BP2, IGF2BP3, IGF2R, IKZF3, IL10, IL15, IL15RA, IL1B, IL2, IL6, IL6ST, IL7, INHA, INHBA, INSIG2, IQCE, IQSEC1, IRF2BPL, IRF4, ISL2, ITGA2, ITGA3, ITGAV, ITGB1, ITGB3, ITGB5, ITK, JAG2, JHY, KALRN, KAT2B, KAT6A, KBTBD8, KCNA2, KCNJ10, KCNQ2, KDM7A, KIDINS220, KIF16B, KIF5A, KITLG, KLF5, KLHL12, KLRC1, KNDC1, KRAS, L3MBTL3, LAMA2, LCK, LDOC1, LEPR, LGR6, LILRB1, LIM2, LMBRD1, LNPK, LNX2, LPAR3, LRIG1, LRIG3, LRP1, LRP6, LRRK2, LSR, LTBP3, MAB21L1, MAF, MAFB, MAL2, MALT1, MAMLD1, MAP2, MAP2K6, MAP3K20, MARCKS, MBP, MDGA2, MEIS1, MEOX1, MFAP5, MFHAS1, MFSD2A, MICAL2, MINAR1, MITF, MLF1, MLLT3, MME, MMP16, MMP8, MPIG6B, MSC, MSI2, MYEF2, MYLK, MYO16, MYO1E, MYO6, NAB1, NAP1L2, NCAM2, NCKAP1, NCOA1, NDNF, NECAB1, NECTIN3, NEFL, NEXMIF, NFIA, NFIB, NFKB2, NHS, NINJ1, NKX2-3, NOS3, NOTCH2, NOTCH2NLB, NOVA1, NPY1R, NRBP2, NRG1, NRIP1, NRN1, NRXN1, NTN4, OLFM1, ONECUT2, OR10A4, OXCT1, P2RY12, PALLD, PARD3, PBX1, PCDH12, PCDHB2, PCDHB3, PCDHB4, PCDHB5, PCDHB6, PCDHGA10, PCDHGB6, PCGF2, PCSK6, PCYT1B, PDGFB, PDLIM5, PGAP1, PHGDH, PHLDA2, PHLPP2, PICALM, PIK3R3, PKDCC, PLAAT1, PLAG1, PLCL2, PLEC, PLEKHA1, PLN, PLPP3, PLS1, PLS3, PLXNA1, POU2AF1, PPARD, PPP1R13L, PPP1R9A, PPP2R3A, PPP3CC, PPP4R4, PRDM1, PRKCZ, PRKG1, PRR7, PRTG, PTGDR, PTK2, PTK6, PTPRC, PTPRD, PYGO1, RAB23, RAP1A, RAPGEF2, RAPGEF5, RAPH1, RBFOX2, RBM47, RDH10, REC8, RECK, RELN, RGS2, RIPOR2, RNF103, RNF213, RORA, RORB, RPE65, RSPO2, RTKN2, RTN1, RYK, RYR2, SARM1, SAV1, SBF2, SBK1, SCG2, SCN8A, SCN9A, SDC1, SDC2, SDCBP, SEBOX, SEC24B, SELENOP, SEMA3A, SEMA3C, SEMA4D, SEMA4F, SEMA5A, SEPTIN14, SEPTIN4, SFXN1, SGCB, SGCD, SGK1, SGPL1, SH2D2A, SH3GL3, SHC3, SHTN1, SLAMF1, SLAMF8, SLC30A1, SLC40A1, SLC6A4, SLC7A11, SLC8A1, SLC8A3, SLITRK5, SMAD1, SMAD3, SNPH, SNX10, SOCS3, SOD2, SOS1, SOX6, SPECC1, SPHK1, SPIC, SPOCK2, SPRED1, SPTBN4, SRC, SRGAP2B, SRGAP2C, SRPX2, ST14, ST8SIA6, STAT1, STAT3, STRN, SYBU, SYNE2, SYT1, TAB2, TACC1, TAFA1, TAL1, TAOK1, TAOK3, TBX21, TCF15, TCF4, TDRD6, TG, TGFBR3, TGM2, THBS1, THEMIS, THRB, TIPARP, TLR3, TLR4, TLR5, TM4SF1, TMEM176B, TMEM38B, TMEM64, TMEM65, TMEM98, TMOD2, TNFAIP3, TNFRSF11A, TNFRSF1B, TNFSF10, TNIK, TPD52, TPM1, TRIM32, TRO, TRPS1, TSPAN12, TTLL7, TUB, UBD, UBR3, UCHL1, UHMK1, UNC45B, UPB1, USP9X, VCAN, VTN, WASF3, WFS1, WLS, WNK1, WNT10A, WNT2B, WNT5A, WNT6, WNT7B, WWP1, WWTR1, XIRP2, ZDBF2, ZFP36L1, ZNF365, ZSWIM6

Column: pnas.2319366121.sd03.xlsx-ssGSEA-selected_pathways-AML-Unnamed_5
Genes (36): A2M, ACVR1, ALDH1A2, CDH2, CORO1C, EDN1, EOMES, EPOP, ESR1, EXT1, FGF2, FN1, FZD1, GATA6, HES1, HMGA2, HOXA7, HOXB4, ITGB1, KBTBD8, KITLG, KLHL12, LRP6, MEOX1, MLLT3, MSI2, NAP1L2, NRG1, PTPRC, RDH10, SEMA3A, SEMA3C, SEMA4D, SEMA4F, SEMA5A, WNT10A

Column: pnas.2319366121.sd03.xlsx-ssGSEA-selected_pathways-AML-Unnamed_6
Genes (16): HOXA1, HOXA10, HOXA2, HOXA3, HOXA4, HOXA5, HOXA6, HOXA7, HOXA9, HOXB1, HOXB2, HOXB3, HOXB4, HOXB5, HOXB6, HOXB9

Column: pnas.2319366121.sd03.xlsx-ssGSEA-selected_pathways-AML-Unnamed_7
Genes (22): ACVR1, ACVR1C, ACVR2A, ACVR2B, BMP2, BMP6, BMP8B, BMPR1B, BMPR2, FBN1, GREM2, ID1, ID2, ID3, IFNG, INHBA, LTBP1, PPP2R1B, RGMB, SMAD1, SMAD3, THBS1

Column: pnas.2319366121.sd03.xlsx-ssGSEA-selected_pathways-AML-Unnamed_8
Genes (28): AKT3, BCL3, BIRC2, BIRC3, CCL20, CREB5, CXCL1, CXCL10, CXCL2, CXCL3, CXCL5, CXCL6, EDN1, IL15, IL1B, IL6, MAP2K6, MAP3K14, MAP3K5, MAPK13, PIK3R3, SOCS3, TAB2, TAB3, TNFAIP3, TNFRSF1B, TRAF1, TRAF3

Column: pnas.2319366121.sd03.xlsx-ssGSEA-selected_pathways-AML-Unnamed_9
Genes (58): AKT3, ANGPT1, BCL2L11, CCND3, CDKN1B, COL6A1, COL6A2, COL6A5, CREB5, DDIT4, EFNA5, EGF, EREG, F2R, FASLG, FGF16, FGF2, FN1, GNG10, GNG11, GNG12, IGF1, IL2, IL2RB, IL6, IL7, ITGA2, ITGA3, ITGAV, ITGB1, ITGB3, ITGB5, JAK1, KITLG, KRAS, LAMA2, LPAR3, MCL1, NOS3, PDGFB, PDGFD, PHLPP2, PIK3R3, PPP2R1B, PPP2R2A, PPP2R2B, PPP2R3A, PPP2R5A, PPP2R5C, PTK2, RELN, SGK1, SOS1, THBS1, TLR4, TNXB, VTN, VWF

Column: pnas.2319366121.sd03.xlsx-ssGSEA-selected_pathways-AML-Unnamed_10
Genes (24): ACVR1, ACVR2A, ACVR2B, BMP2, BMP6, BMP8B, BMPR1B, BMPR2, CHRDL1, ENG, EXT1, GDF15, HES1, HFE, NOTCH2, RGMB, SACK1G, SMAD1, SMAD3, TGFBR3, TMPRSS6, USP15, USP9X, WNT5A

Column: pnas.2319366121.sd03.xlsx-ssGSEA-selected_pathways-AML-Unnamed_11
Genes (66): ADCY2, ADCY4, ADCY7, ADCYAP1, AKT3, CCL20, CCL4, CCL7, CCR4, CCR5, CCR8, CLEC7A, CMKLR1, CRK, CX3CR1, CXCL1, CXCL10, CXCL11, CXCL16, CXCL2, CXCL3, CXCL5, CXCL6, CXCL8, CXCL9, EIF2AK2, F2RL1, GNG10, GNG11, GNG12, HMOX1, IFNG, IL1B, IL6, IL7, ITK, JAK1, KRAS, LPL, MBP, MCOLN2, PARD3, PF4, PF4V1, PIK3R3, PLCB4, PPBP, PRKCZ, PTK2, RAP1A, RIPOR2, SHC3, SOS1, SRC, STAT1, STAT3, TIAM1, TLR3, TLR4, TRIM32, TSLP, WNK1, WNT5A, XCL1, XCL2, XCR1

Column: pnas.2319366121.sd03.xlsx-ssGSEA-selected_pathways-AML-Unnamed_12
Genes (196): ACAN, ACER3, ADCY2, ADCY4, ADCY7, ADGRB2, ADGRE1, ADORA2A, ADRB1, AKAP5, ALPL, ANKEF1, ANO6, ASAH2, ATP2C2, AVPR1A, BEST1, C1R, CABP1, CABP5, CACHD1, CACNA1I, CACNB1, CACNB3, CALCR, CALCRL, CALN1, CAMK2D, CAPN2, CASK, CBARP, CBLB, CCL20, CCL4, CCR4, CCR5, CCR8, CDH1, CDH2, CDH23, CDH6, CDHR1, CDHR3, CELSR2, CEMIP2, CHRM3, CLEC6A, CLGN, CLIC2, CLSTN3, CPS1, CX3CR1, CXCL10, CXCL11, CXCL8, CXCL9, CYP27B1, DMPK, DRD3, DSG2, DST, EDN1, EFCAB12, EFCAB14, EGF, ERO1A, F2R, F2RL3, FASLG, FAT1, FAT4, FBLN7, FBN1, FCGR3A, FGF2, FMR1, FSTL1, FYN, GAS6, GCH1, GEM, GLCE, GNAL, GP1BA, GP5, HEG1, HES1, HRNR, HTR1B, HTR6, IDS, ITGAV, ITGB3, ITPR3, ITSN2, JAG2, LCK, LILRA5, LILRB1, LILRB2, LPL, LRP1, LRRK2, LTBP1, LTBP2, LTBP3, LTBP4, MCOLN2, MCUB, MYLK, NBPF26, NECAB1, NECAB2, NFATC2, NINL, NOS3, NOTCH2, NOTCH2NLB, NRXN1, P2RY12, PANX1, PCDH12, PCDH20, PCDH9, PCDHB2, PCDHB3, PCDHB4, PCDHB5, PCDHB6, PCDHGA10, PCDHGB6, PDE1C, PDGFB, PDGFD, PHKA1, PLA2G4A, PLCB4, PLCH2, PLN, PLS1, PLS3, PLSCR1, PLSCR2, PLSCR4, PON1, PPEF1, PPP1R9A, PPP2R3A, PPP3CC, PROS1, PRSS2, PTGFR, PTPRC, PVALB, RAB11FIP4, RAPGEF2, RASA3, RASGRP1, RCAN2, RPH3A, RYR2, S100A12, SELL, SESTD1, SGCD, SLC25A23, SLC25A4, SLC30A1, SLC35G1, SLC8A1, SLC8A3, SPARCL1, SPHK1, SPOCK2, SPOCK3, STIM2, SYT1, SYT11, TBC1D8B, TBC1D9, TGM2, THBD, THBS1, TMEM38B, TNNC2, TPD52, TREML1, TRPA1, TRPC1, VCAN, VIL1, VWA2, VWDE, WFS1, XCL1, XCR1

Column: pnas.2319366121.sd03.xlsx-ssGSEA-selected_pathways-AML-Unnamed_13
Genes (128): A2M, ABCB4, ACSL1, ACVR1, ADCY2, ADTRP, ALDH1A2, ALPL, APOB, ATP1A3, AVPR1A, BCL2L11, BMP6, CALCR, CAPN2, CARD16, CASP1, CCR5, CD14, CD274, CD36, CD6, CD80, CDC73, CDKN1B, CDO1, CPS1, CX3CR1, CXCL1, CXCL10, CXCL11, CXCL2, CXCL3, CXCL5, CXCL6, CXCL8, CXCL9, CYP19A1, CYP1B1, CYP26B1, CYP27B1, DAB2, DDIT4, DKK1, EDN1, EFNA5, ENG, ENO2, EPHB2, ESR1, ESR2, F2R, FASLG, FBXO32, FZD4, GATA6, GCH1, GRAMD1B, HES1, HOXA10, HOXA2, HOXA9, HTR1B, ID3, IGF2R, IL10, IL10RA, IL15, IL1B, IL22, IL6, INHBA, INSIG2, ITGA2, KLF9, LDOC1, LILRB1, LILRB2, LPL, LRP6, LY96, MALT1, MBP, NCOA2, NCOR2, NEFL, NOS3, NRIP1, NUGGC, PAPPA, PDCD1LG2, PDK3, PDK4, PELI1, PF4, PF4V1, PIM1, PLSCR4, PON1, PPARD, PPBP, PTGFR, PTK6, RBFOX2, RORA, RORB, SDC1, SGK1, SLC6A4, SOD2, SP100, SRC, STAT3, TAB2, TFPI, THBD, THBS1, TLR4, TLR5, TNFAIP3, TNFRSF11A, TNFRSF1B, TNIP3, TRIB1, WNT5A, WNT6, WNT7B, ZFP36L1

Column: pnas.2319366121.sd03.xlsx-ssGSEA-selected_pathways-AML-Unnamed_14
Genes (222): A2M, ABCB4, ACSL1, ACVR1C, ACVR2B, ADCY2, ADCY7, AKAP7, ALDH1A1, ALDH1A2, ALPL, APOB, AQP9, ATP1A3, AVPR1A, BCL2L11, BIRC2, BMP6, BTG2, CA3, CACNB1, CALCR, CALCRL, CAPN2, CARD16, CASP1, CBS, CCDC186, CCL7, CCR5, CD14, CD274, CD36, CD6, CD80, CDC73, CDH1, CDKN1B, CDO1, CHRM3, CHRNA2, CHRNA3, CLEC7A, COL6A1, COL6A2, CPEB1, CPEB2, CPEB4, CPS1, CRK, CRY1, CTNNA1, CX3CR1, CXCL1, CXCL10, CXCL11, CXCL2, CXCL3, CXCL5, CXCL6, CXCL8, CXCL9, CYP19A1, CYP1B1, CYP26B1, CYP27B1, DAPK1, DDIT4, DKK1, DRD3, EDN1, EFNA5, EGR2, ENO2, EPHB2, ERCC6, EREG, ESR1, ESR2, EXT1, F2R, F5, FASLG, FBN1, FBXO32, FYN, FZD4, GABBR1, GAS6, GATA3, GATA6, GCH1, GCLM, GNAL, GNAO1, GNAZ, GPR173, GPR21, GRAMD1B, GRB14, HES1, HMOX1, HOXA10, HOXA2, HOXA9, HTR1B, HTR1F, HTR6, ID1, ID3, IGF1, IGF2R, IL10, IL10RA, IL15, IL1B, IL2, IL6, INHBA, INSIG2, ITGA2, ITGB3, JAK1, KAT2B, KLF9, LDOC1, LGMN, LILRB1, LILRB2, LPIN1, LPL, LRP1, LRP6, LRRK2, LY96, MAFA, MALT1, MAP2K6, MAP3K5, MAPK13, MBP, MC4R, NCOA2, NCOR2, NEFL, NOS3, NRIP1, NSMF, NUGGC, OXCT1, OXR1, P2RY12, PANX1, PAPPA, PCGF2, PDCD1LG2, PDGFB, PDGFD, PDK3, PDK4, PELI1, PF4, PF4V1, PIK3R3, PIM1, PLEC, PLEKHA1, PLSCR4, PON1, PPARD, PPBP, PRKCZ, PTGDR, PTGFR, PTK2, PTK6, PXN, RAB11FIP5, RAB12, RABGAP1, RAP1A, RAPGEF2, RGS2, RORA, RORB, RPE65, RYR2, SARM1, SDC1, SESN1, SGK1, SLC5A5, SLC6A4, SLC8A1, SOD2, SP100, SPHK1, SRC, STAT1, STAT3, TAB2, TBC1D4, TGFBR3, TGM2, THBD, THBS1, TLR4, TLR5, TLR6, TNFAIP3, TNFRSF11A, TNFRSF1B, TNFSF10, TNIP3, TPM1, TRIB1, TRPA1, UBR2, WNT5A, WNT6, WNT7B, ZFP36L1

Column: pnas.2319366121.sd03.xlsx-ssGSEA-selected_pathways-AML-Unnamed_15
Genes (142): A2M, ACER3, ACVR1, ADORA2A, AFAP1L2, ANO6, APOL3, BCL6, BIRC2, BIRC3, BMP2, BMP6, BMPR1B, C1QA, CALCRL, CAMK2N1, CASP1, CASP5, CCL20, CCL4, CCL7, CCN3, CCR4, CCR5, CD14, CD163, CD200R1, CD28, CD36, CD40, CD40LG, CD6, CDO1, CLEC7A, CLU, CMKLR1, CX3CR1, CXCL1, CXCL10, CXCL11, CXCL2, CXCL3, CXCL5, CXCL6, CXCL8, CXCL9, CYLD, CYP19A1, CYP26B1, DUOXA1, ESR1, ETS1, EXT1, F2R, F2RL1, FABP4, FCGR3A, FN1, FPR1, FPR3, FYN, GATA3, GBP5, GPR68, HK1, HMOX1, HPSE, IFNG, IGF1, IL10, IL15, IL18RAP, IL1B, IL2, IL21R, IL22, IL6, IL6ST, ITGA2, ITGB1, KLRG1, LACC1, LILRA5, LPL, LRP1, LRRK2, LY96, MAF, MAPK13, MFHAS1, MMP8, NDFIP1, NFKBIZ, NINJ1, NLRP14, NOTCH2, NR1D2, PF4, PF4V1, PLA2G7, PLSCR1, PPARD, PPBP, PRKCZ, PTGDR, PTGFR, PTPRC, RASGRP1, RORA, S100A12, SCG2, SCN9A, SDC1, SLAMF1, SLAMF8, SMAD1, SMAD3, SOCS3, SPHK1, SRC, STAT1, STAT3, SYT11, TBX21, THBS1, TLR3, TLR4, TLR5, TLR6, TLR8, TNFAIP3, TNFRSF11A, TNFRSF1B, TNIP3, TRIM55, TSLP, VNN1, WNT5A, XCL1, XCL2, XCR1, ZBP1

Column: pnas.2319366121.sd03.xlsx-ssGSEA-selected_pathways-AML-Unnamed_16
Genes (94): AARSD1, AIMP2, DALRD3, DHPS, DHX33, DRG1, EARS2, EEF1A1, EEF1B2, EEF2, EEF2K, EEFSEC, EIF2D, EIF3C, EIF3F, EIF3L, EIF4A1, EIF6, FARS2, FARSA, HARS1, KARS1, LARS1, LARS2, MIF4GD, MRPL11, MRPL12, MRPL17, MRPL18, MRPL2, MRPL21, MRPL22, MRPL24, MRPL27, MRPL3, MRPL4, MRPL40, MRPL43, MRPL44, MRPL45, MRPL51, MRPL57, MRPL9, MRPS15, MRPS2, MRPS22, MRPS23, MRPS26, MRPS33, MRPS34, MRPS35, MRPS6, NDUFA7, NOA1, PDF, PTGES3L-AARSD1, QARS1, RACK1, RPL10, RPL10A, RPL13A, RPL14, RPL15, RPL18, RPL19, RPL22L1, RPL24, RPL3, RPL32, RPL35, RPL36, RPL37, RPL37A, RPL38, RPL4, RPL41, RPL5, RPL6, RPL7A, RPLP0, RPLP1, RPS11, RPS14, RPS18, RPS19, RPS2, RPS21, RPS3A, RPS5, RPS6, RPS7, RPS8, TSFM, TUFM

Column: pnas.2319366121.sd03.xlsx-ssGSEA-selected_pathways-AML-Unnamed_17
Genes (136): AARSD1, AIMP2, ALG1, ALG3, ALG5, ATG10, B3GLCT, B4GALT2, B4GALT7, CHST14, CYTL1, DALRD3, DDOST, DHPS, DHX33, DPAGT1, DPM3, DRG1, EARS2, EEF1A1, EEF1B2, EEF2, EEF2K, EEFSEC, EIF2D, EIF3C, EIF3F, EIF3L, EIF4A1, EIF6, EXT2, FARS2, FARSA, HARS1, HS3ST3B1, KARS1, KRTCAP2, LARS1, LARS2, MAN1B1, MIF4GD, MLEC, MOGS, MRPL11, MRPL12, MRPL17, MRPL18, MRPL2, MRPL21, MRPL22, MRPL24, MRPL27, MRPL3, MRPL4, MRPL40, MRPL43, MRPL44, MRPL45, MRPL51, MRPL57, MRPL9, MRPS15, MRPS2, MRPS22, MRPS23, MRPS26, MRPS33, MRPS34, MRPS35, MRPS6, NDST1, NDST3, NDUFA7, NOA1, OSTC, PDF, PGAP3, PHKG2, PIGL, PIGO, PIGP, PIGS, PIGT, PLOD3, POFUT1, POMGNT1, PTGES3L-AARSD1, QARS1, RACK1, RPL10, RPL10A, RPL13A, RPL14, RPL15, RPL18, RPL19, RPL22L1, RPL24, RPL3, RPL32, RPL35, RPL36, RPL37, RPL37A, RPL38, RPL4, RPL41, RPL5, RPL6, RPL7A, RPLP0, RPLP1, RPN1, RPN2, RPS11, RPS14, RPS18, RPS19, RPS2, RPS21, RPS3A, RPS5, RPS6, RPS7, RPS8, SLC35H1, ST3GAL3, STT3A, TMEM258, TSFM, TUFM, UGDH, ZDHHC12, ZDHHC16, ZDHHC4, ZDHHC9

Column: pnas.2319366121.sd03.xlsx-ssGSEA-selected_pathways-AML-Unnamed_18
Genes (95): AARSD1, AIMP2, DALRD3, DHPS, DHX33, DRG1, EARS2, EEF1A1, EEF1B2, EEF2, EEF2K, EEFSEC, EIF2D, EIF3C, EIF3F, EIF3L, EIF4A1, EIF6, FARS2, FARSA, GGT5, HARS1, KARS1, LARS1, LARS2, MIF4GD, MRPL11, MRPL12, MRPL17, MRPL18, MRPL2, MRPL21, MRPL22, MRPL24, MRPL27, MRPL3, MRPL4, MRPL40, MRPL43, MRPL44, MRPL45, MRPL51, MRPL57, MRPL9, MRPS15, MRPS2, MRPS22, MRPS23, MRPS26, MRPS33, MRPS34, MRPS35, MRPS6, NDUFA7, NOA1, PDF, PTGES3L-AARSD1, QARS1, RACK1, RPL10, RPL10A, RPL13A, RPL14, RPL15, RPL18, RPL19, RPL22L1, RPL24, RPL3, RPL32, RPL35, RPL36, RPL37, RPL37A, RPL38, RPL4, RPL41, RPL5, RPL6, RPL7A, RPLP0, RPLP1, RPS11, RPS14, RPS18, RPS19, RPS2, RPS21, RPS3A, RPS5, RPS6, RPS7, RPS8, TSFM, TUFM

Column: pnas.2319366121.sd03.xlsx-ssGSEA-selected_pathways-AML-Unnamed_19
Genes (101): AARSD1, AIMP2, DALRD3, DHPS, DHX33, DRG1, EARS2, EEF1A1, EEF1B2, EEF2, EEF2K, EEFSEC, EIF2D, EIF3C, EIF3F, EIF3L, EIF4A1, EIF6, FARS2, FARSA, GCDH, GGT5, HARS1, KARS1, LARS1, LARS2, MIF4GD, MRPL11, MRPL12, MRPL17, MRPL18, MRPL2, MRPL21, MRPL22, MRPL24, MRPL27, MRPL3, MRPL4, MRPL40, MRPL43, MRPL44, MRPL45, MRPL51, MRPL57, MRPL9, MRPS15, MRPS2, MRPS22, MRPS23, MRPS26, MRPS33, MRPS34, MRPS35, MRPS6, NDUFA7, NOA1, P2RX1, PDF, PDHA1, PEMT, PTGES3L-AARSD1, QARS1, RACK1, RPL10, RPL10A, RPL13A, RPL14, RPL15, RPL18, RPL19, RPL22L1, RPL24, RPL3, RPL32, RPL35, RPL36, RPL37, RPL37A, RPL38, RPL4, RPL41, RPL5, RPL6, RPL7A, RPLP0, RPLP1, RPS11, RPS14, RPS18, RPS19, RPS2, RPS21, RPS3A, RPS5, RPS6, RPS7, RPS8, ST3GAL3, TECR, TSFM, TUFM

Column: pnas.2319366121.sd03.xlsx-ssGSEA-selected_pathways-AML-Unnamed_20
Genes (379): AAR2, AARSD1, ABCC1, ACOT8, ACTR8, ADPGK, ADPRS, ADRM1, ADSL, AFF2, AFMID, AHCY, AIMP2, ALDH6A1, ALDH9A1, ALKBH3, ALKBH4, AOC1, AP5S1, APEX1, APRT, ARL6IP4, ASMTL, ATP5F1A, ATP5MC1, ATP5MC2, ATP5ME, ATP5MF, ATP5PF, BRF2, BUD23, C1QBP, CHERP, CHTF8, CIB1, CLN6, CNOT8, COL4A2, COMMD1, COMT, COX10, CTDP1, CYB5B, CYTL1, DALRD3, DCAKD, DCTPP1, DDX41, DDX56, DFFB, DHODH, DHPS, DHX33, DHX35, DIMT1, DMAP1, DMC1, DNAJB11, DNAJC30, DNMT3A, DPAGT1, DRG1, E2F1, EARS2, EBNA1BP2, EDC4, EEF1A1, EEF1B2, EEF2, EEF2K, EEFSEC, EFTUD2, EHMT2, EIF2D, EIF3C, EIF3F, EIF3L, EIF4A1, EIF6, ELP6, ERAP1, ERCC2, ERI3, ETHE1, EXO5, EXOSC1, EXOSC5, FAN1, FANCG, FARS2, FARSA, FASTKD4, FBL, FMC1-LUC7L2, FTSJ3, GALC, GALK1, GAPDH, GCDH, GEMIN4, GGT5, GNE, GPI, GRWD1, GSTM2, GSTZ1, GTF3C5, HAAO, HARS1, HEMK1, HENMT1, HEXA, HINT1, HK2, HMGN1, HNRNPA0, HNRNPA1, IMMP2L, IMP3, IMP4, IMPDH2, INO80B, INO80C, INTS14, ITPA, KARS1, KLHDC3, LARS1, LARS2, LAS1L, LIG3, LRWD1, LSM7, M1AP, MAGOHB, MAZ, MED24, MED28, MEP1A, MEPCE, METTL1, MGMT, MIF4GD, MNAT1, MPI, MPST, MRM3, MRPL11, MRPL12, MRPL17, MRPL18, MRPL2, MRPL21, MRPL22, MRPL24, MRPL27, MRPL3, MRPL4, MRPL40, MRPL43, MRPL44, MRPL45, MRPL51, MRPL57, MRPL9, MRPS15, MRPS2, MRPS22, MRPS23, MRPS26, MRPS33, MRPS34, MRPS35, MRPS6, MRTO4, MSH5, MYG1, NADSYN1, NBDY, NCSTN, NDUFA10, NDUFA13, NDUFA7, NDUFAB1, NDUFB11, NDUFB2, NDUFC2, NDUFS3, NDUFS4, NDUFV1, NFE2L1, NFRKB, NHP2, NKX3-2, NME1, NME2, NME4, NME6, NOA1, NOB1, NOP14, NPM3, NSMCE1, NSUN5, NT5C, NT5C2, NTHL1, NUDT5, NUDT7, OSGEP, P2RX1, PAGR1, PARL, PCBD2, PCSK4, PDCD11, PDF, PDHA1, PELP1, PEMT, PES1, PGK1, PHB1, PIWIL4, PLAAT5, PMVK, PNLDC1, POLD1, POLD2, POLE, POLE3, POLR1E, POLR1H, POLR2D, POLR2F, POLR3D, POLRMT, PRKRA, PRKRIP1, PRMT1, PRMT7, PRPF31, PRPF8, PSENEN, PTGES3L-AARSD1, PTMA, PWP1, PWWP3A, PYM1, QARS1, RACK1, RALY, RBFA, RBFOX3, RBM10, REPIN1, RNASEH2B, RNASET2, RNF113A, RNH1, RP9, RPAIN, RPAP1, RPL10, RPL10A, RPL13A, RPL14, RPL15, RPL18, RPL19, RPL22L1, RPL24, RPL3, RPL32, RPL35, RPL36, RPL37, RPL37A, RPL38, RPL4, RPL41, RPL5, RPL6, RPL7A, RPL7L1, RPLP0, RPLP1, RPP40, RPS11, RPS14, RPS18, RPS19, RPS2, RPS21, RPS3A, RPS5, RPS6, RPS7, RPS8, RPUSD3, RPUSD4, RREB1, RRP1, RRP9, RUVBL1, RUVBL2, SAP18, SDHC, SEC11A, SEM1, SETMAR, SF3B5, SHMT2, SLC25A19, SLC29A1, SLC29A4, SLC35B2, SLC52A2, SLFN13, SMARCAL1, SMG8, SND1, SNRPC, SNRPD1, SNRPD2, SNRPD3, SNRPF, SPHK2, SRM, SRSF6, SSBP1, ST3GAL3, SULT1A2, SUPT4H1, SUV39H1, SWI5, TARBP2, TDP1, TECR, TELO2, TEN1, TEX264, THOC6, THOP1, THRA, TNFRSF1A, TOE1, TP53, TPI1, TRH, TRIM24, TRIM28, TRMT1, TRMT2A, TRMT61A, TRUB2, TSFM, TSN, TST, TUFM, TYW1, U2AF2, UCK2, UCKL1, UGDH, UHRF1, URM1, UTP11, UTP4, UTP6, UXS1, WDR12, WDR46, WDR6, XBP1, ZBTB48, ZC3H3, ZNF768, ZSWIM7
